Paper: PMC2636810
Gene lists read by software from the paper's tables and supplementary files (Rummagene). Names were converted to human gene symbols, whatever the organism studied; row order is not kept.

Column: 1471-2105-9-537-S1.xls-X_tandem_SEQUEST-Gene
Caption: a total of 488 non-redundant peptides that represent putative novel splicing events (Additional file **1**)  Additional file 1Putative novel splicing peptides identified by our approach  Click here for file
Genes (386): CAND2 CC2D1A GOLGA2 ANAPC1 ITSN2 SCN1A PTPRD DEAF1 CHRD HERC2 GON4L HNRNPAB RET OVCH1 SLC43A3 DZIP1 GOT2 USP34 CEP128 QARS1 EML1 GIPR ABCC2 EXOC5 TRPM7 LRP2 ITGAV TRAK1 MYH9 MATR3 TTLL5 STX16 VPS13C MYH3 NBAS CSF3 DENND4B WDR47 PKD1L1 SLC14A2 COL9A2 DDX60 CEP104 GBF1 COL22A1 MAP4K3 GLUD1 CNKSR1 CNTRL SBF1 VWA3A COL11A1 ABAT HSPD1 TSC22D4 KCNH1 DYNC1H1 KRT8 TGFBI SEC16A STAT1 DIS3L2 HIP1 YWHAZ NEK4 AFM SEMA3F MACF1 PKD1L2 ENDOV NEK10 KDM1A HSD17B4 CBL MAST3 CA7 MRPS9 MDN1 FRAS1 MROH8 GRAMD4 KIF18A MICU3 IFT74 SPEG ATP11B HAP1 HMCN1 CLCN2 BPTF PTPN3 COPB1 USP25 SEC23A PTPN22 EDA RYR3 THADA GAD2 FN1 USP53 ASS1 TRIP10 POLD1 FBLN1 ZZEF1 TBC1D32 RABL6 NUP210L FCGRT RPAP3 TRIP12 SUZ12 LAMA1 PDPR UTRN CSPP1 CIT DOCK7 CKAP5 NRK PKN1 ATP13A2 VPS8 PLIN2 NSMCE4A SDHA RHBDF2 USP33 PSME1 BLTP1 CEP164 MAMDC4 SMC4 STK26 COL5A2 DNAH8 ISOC2 DNAH1 LAMA3 ACTN2 SFI1 DOCK8 ADAM8 NLRP9 SCFD1 MGA ST7L SYNE1 SCAP NEK1 SCP2 TNFRSF10C ABCA7 CGN DST KIF1B KALRN NAA16 SRRT DCXR ZAN EIF2B5 PGM1 MEI1 PPAN STAG1 CGNL1 FGD2 MUC5B CCDC88C DNAJC13 ROCK1 HSPG2 CHD6 AQR GPI PARD3 MYO18B TRDN PGK1 TRO VPS13A LMNA STAB1 TSPOAP1 MYH13 STK31 ABI3BP TNC PEX1 TRIP11 CSMD2 EPHA7 MRC2 RYR1 PLB1 PCCA BRF1 DNMT1 TNXB HBG2 KCNH5 COL14A1 KRT74 TPI1 SPG11 SF3B1 EHBP1L1 WDFY2 SI ACADSB LCTL ABLIM2 A2M KRT18 ZBTB17 ATP13A4 C5orf22 TKFC SLC27A1 VIM CPS1 OBSCN CLCNKA PPL PDIA6 STEAP4 ENO1 ATAD2 NPHS1 FBN3 CACNA1F FANCD2 TRIM7 CCDC144A TUT4 MAGI1 SPAG17 HEATR5B ATP7B STXBP5 RRBP1 UNC13D CES1 ADGRV1 PYGL TTN BOC RASGRF2 ANLN BCOR SPTB ESYT1 TENM2 ERGIC3 DNMT3B S100A11 ZRANB3 CHD1 KMT2A RELCH MDH1 AP3B1 IQGAP1 COL11A2 FBN1 ATOSB ENG PITPNM2 MMS19 FLNB STAB2 DPYSL4 MROH2B DMD SPTA1 CPSF3 NBEAL1 PHLDB1 RGS12 MAPK15 TSBP1 DENND3 CACNA2D4 USP24 TPM2 ABCA13 HSP90AA1 DSCAML1 EOGT PLXNB2 CLCN6 DPEP2 LRP1 GCN1 PIKFYVE ADGRE2 TLN1 DNAH5 ALB INPP5D WDR36 EDC4 GAD1 GRIPAP1 AKAP9 HCFC1 TPM4 ECPAS PNPT1 TNRC6A URB1 SORBS1 AOX1 CDHR2 SSC5D MYH1 ITPR2 MYO3B GSR ANO9 TTC3 RRN3 MROH9 COL6A3 WDR3 COL1A1 MYO5A CREB3L2 NEB LAMP1 UROC1 VAV3 EPS8L2 PHTF1 PWWP3A SYCP1 CCDC88B USP43 SYNE2 SIGLEC1 PYGB ACTN4 USH1C DHTKD1 PELO DNAH11 MYO5C ANAPC4 CADPS PLD2 ADCY4 STOML2 PLEKHM3 UTP6 USP48 ECHS1 NPHP3 USP19 MYCBP2 SEC16B NRG1 COL27A1 CARD14 EP400 DOCK9 COL3A1 GPAT2 SGIP1 PARD3B CDC14A COL16A1 PTPN11 OBSL1 CACNA1B RRP12 MYO7A COL7A1 TTC21A B3GLCT BOD1L1 COQ7 SCUBE3 INTS13 LRBA
